Paper: PMC5844691 (part 1 of 2)
Source: Rummagene, which extracts columns of genes from supplementary tables. Genes are given as human symbols even where the study used another organism, and not in the table's order.

Column: elife-30496-supp2.docx-2-Gene_symbol
Caption: progressively decreased from naive to CMTh1, EM28+Th1 and CD4CTX T cells (Figure 3e and **Supplementary file 2a**)  (a) Level of methylation at individual CpG sites in memory Th1 cell subsets in vivo.The level of methylation was measured by pyrosequencing in memory Th1 cell subsets of two to nine CMV-seropositive healthy adults. Data are median percentage ± interquartile range and were compared with the Mann-Withney non-parametric test. † CMTh1 versus naive CD4 T cells. ‡ EM28+Th1 versus naive CD4 T cells. § CD4CTX versus naive CD4 T cells. ¶ EM28+Th1 versus CMTh1. || CD4CTX versus EM28+Th1. nd : not done, no statistical analysis was performed because of insufficient number of subjects (n = 2 or 3) ; ns : non significant ;*=p<0.05 ; **=p<0.01 ; ***=p<0.001 ; ****=p<0.0001. (b) Monoclonal antibodies used in flow cytometry experiments. (c). QPCR Oligonucleotide sequences (d) ChIP-PCR oligonucleotide sequences. (e) Single-cell qPCR oligonucleotide sequences. (f) References for the gene transfer plasmids used in transcription factor knockdown experiments
Genes (17): ASCL2, CD4, CD8A, CX3CR1, EEF1A1, EOMES, GNLY, GZMB, GZMK, HOPX, IFNG, PRF1, TBX21, TNF, ZBTB7B, ZEB2, ZNF683

Column: elife-30496-supp2.docx-4-Gene_symbol
Genes (30): ASCL2, BACH2, BCL6, EOMES, FOXP3, GATA3, HOPX, ID3, IFI44, IRF1, IRF3, IRF4, IRF7, KLF6, MYC, NR4A1, PRDM1, PRF1, RORA, RORC, RUNX3, SOX4, STAT1, STAT3, STAT4, STAT6, TBX21, ZBTB7B, ZEB2, ZNF683

Column: elife-30496-supp2.docx-5-GIPZ_lentiviral_ShRNA_Dharmacon_1
Genes (5): EOMES, HOPX, RUNX3, TBX21, ZBTB7B

Column: elife-30496-supp1.xls-All_GeneLists-Unnamed_2
Caption: identified and their enrichment in naive CD8 and CD4 T cell transcriptomes was assessed (**Supplementary file 1**)  Lists of genes included in the 12 GeneSets obtained from CD4 versus CD8 T cell comparison (Figure 2) and naive CD4 T cell versus CMTh1 cell versus CD4CTX T cell comparison (Figure 4).Genes expressed at higher level by the first listed subset as compared to the subset indicated between brackets were identified using the min/max method. Genes are ranked according to mean log2 fold change calculated using the Limma package in R
Genes (203): ABCB1, ABHD17B, ADK, ADNP2, ADPRS, ALG13, ANTKMT, ASIC1, ATP1B3, AVPI1, BHLHE40, BNIP1, BRWD1, BZW1, CARS1, CCDC57, CCDC69, CCL5, CD248, CD55, CD79A, CD83, CD8A, CD8B, CDKN1A, CEBPZ, CENPN, CEP41, CGRRF1, CHKA, CKAP4, CLEC11A, COQ10B, CSNK1D, CSRNP1, CTH, CTSW, CXCL16, DBN1, DBNDD2, DENND6B, DHX40, DNAJB6, DPM1, DUSP2, DYNLL2, DYSF, ELOA, EMC6, ERCC1, ETNK1, EXOSC6, FABP5, FAM177A1, FAM32A, FBLN2, FBXO32, FBXO8, FCER1G, FCGBP, FEM1A, FGFBP2, FKBP11, FOSL2, G3BP2, GABARAPL1, GADD45A, GADD45B, GALR2, GJC2, GPR132, GSE1, GSK3B, GUK1, GZMH, GZMK, HCST, HERPUD1, HLA-DOA, HOPX, IDI1, IFNGR1, IL2RB, IRS2, ISCA1, JMJD6, JMY, KLF11, KLRC3, KLRD1, KPNA2, LITAF, LYAR, MAFF, MAGED1, MAGOH, MASTL, MCM6, MED10, METRNL, MIDN, MMD, MOB4, MRM3, MRPL55, MT1A, MT1F, MT2A, MTFP1, MVB12B, NAA16, NBL1, NCALD, NCR3, NCR3LG1, NFU1, NKG7, NKX3-1, NR1D2, NR4A2, NRCAM, NSMCE3, NT5E, NUDT15, NXT1, OSBPL5, OTULINL, PAG1, PASK, PCNT, PDE4B, PDE4D, PECAM1, PFKFB3, PGK1, PGRMC2, PHGDH, PIAS2, PIGT, PLEKHA2, PLEKHF1, PNO1, PNPLA8, PPP2CA, PRF1, PRMT9, PRR5, PSMA1, PTPN4, PTS, PUF60, RAB33A, RAMAC, REG4, REL, RELL1, RHOH, RNF125, RNF138, RNMT, RUNX2, RUNX3, SCRN1, SEC14L2, SEPTIN11, SH3BGRL2, SH3BGRL3, SIL1, SKP1, SLC25A4, SLC25A46, SLC3A2, SLC7A5, SMAD7, SMARCD3, SNRPB, SPINT2, STRAP, SYT11, SYT15, TCEAL3, TFAM, TFB2M, TIPARP, TOMM22, TP53INP2, TPST2, TRIAP1, TSSC4, TUBB2A, UBE2L3, USP11, VPS37B, WDR74, WTAP, YBX3, YTHDF3, ZFAND2A, ZNF184, ZNF22, ZNF317, ZNF622, ZSCAN25

Column: elife-30496-supp1.xls-All_GeneLists-Unnamed_4
Genes (641): ABCA1, ABLIM1, ABTB3, ACACB, ACAD11, ACSM3, ACSS2, ACTN1, ACVR1, ACVR1B, ADSL, AEBP1, AGMAT, AIF1, AKAP7, AKTIP, ALDH3A2, ALDH5A1, ALDOC, ALKBH2, ALKBH7, AMN1, AMT, AMY2A, ANKRD55, ANKZF1, ANO9, ANP32B, ANXA11, AP3M2, APBA2, APBB3, APEX1, AQP3, ARHGEF10, ARHGEF18, ARMCX2, ARRDC5, ASAP1, ASB13, ASNS, ATG9B, ATM, ATP1A1, ATP5F1E, ATP5PO, AXIN2, BACH2, BBS2, BCAS4, BCL11B, BCL9, BEND5, BEX2, BEX3, BEX4, BIRC3, BNIP3, BOD1, BTG2, BZW2, C1QBP, C1QTNF6, C2CD2, CACNA1I, CAMK4, CAMSAP2, CARMIL2, CASP6, CBX3, CBX5, CCDC106, CCDC66, CCR7, CD248, CD27, CD28, CD55, CD7, CD79A, CDC16, CDC50B, CDH23, CDK20, CDK5R1, CDR2, CEACAM1, CELA1, CENPV, CEP63, CEP68, CEP95, CERS6, CFAP36, CHCHD10, CHCHD7, CHD7, CHMP7, CITED4, CKAP4, CLDN15, CLN5, CMTM8, CNN3, CNOT7, CNTRL, COQ8A, CR2, CRIP2, CRLF3, CRTC3, CSAD, CSNK2A2, CSTF3, CTSL, CUL9, CYLD, CYP2J2, CYSLTR1, DACT1, DAGLB, DAP3, DARS1, DBNDD1, DEAF1, DENND11, DENND5A, DGKA, DHPS, DHRS3, DIP2B, DISC1, DNAJA3, DNAJA4, DPEP2, DPH5, DPP4, DSC1, DUSP16, EDAR, EEF1A1, EEF1G, EEIG1, EFHB, EFNA1, EIF3D, EIF3E, EIF3G, EIF3H, EIF3L, ELP2, ENTR1, EP400, EPHA1, EPHB6, EPHX2, ERGIC3, ESD, ETFRF1, EXOSC5, FAM117B, FAM156B, FAM171A1, FAM184A, FAM89A, FAN1, FBLN5, FBLN7, FBXL16, FBXO15, FCGRT, FCMR, FHIT, FLNB, FLT3LG, FNBP4, FOXK1, FOXO1, FOXP1, FYB1, FYTTD1, GAL3ST4, GALT, GAMT, GARRE1, GCA, GCHFR, GCSAM, GDPD3, GEMIN4, GGT7, GIMAP1, GIMAP2, GIMAP5, GIMAP8, GNA11, GNG7, GNL3, GPA33, GPC2, GPR160, GPR183, GPX4, GRAMD1A, GRAP, GTPBP3, H1-0, HAPLN3, HAX1, HDAC7, HELQ, HEXD, HIPK2, HIVEP1, HIVEP2, HK2, HKDC1, HMGA1, HNRNPA2B1, HNRNPDL, HOOK1, HPCAL1, HPCAL4, HSF2, HSP90AB1, HSPB1, HSPD1, ICAM2, ID3, IFNAR2, IFNGR2, IFT38, IKBKE, IL11RA, IL16, IL17RA, IL23A, IL4R, IL6R, IL6ST, IL7R, IMPDH2, INPP4B, INPP5A, IPCEF1, IRS2, ITGA6, ITK, ITPKB, JAML, JUNB, KANK1, KAT2A, KAT8, KBTBD11, KCNIP3, KDSR, KLHL28, KLHL29, KLHL3, KLHL6, KNTC1, KRT72, KRT73, LAGE3, LAMC3, LDHB, LDLRAP1, LEF1, LEPROTL1, LETMD1, LGTN, LIG1, LIMS2, LINS1, LMTK3, LOC728743, LRCH4, LRRN3, LSM5, LSR, LTA, LTA4H, LTB, LTBP3, LUC7L3, LY96, LYPD3, LYRM7, LYSMD4, MAL, MALT1, MAN1C1, MAP3K1, MAP4K2, MAP4K4, MARCHF3, MARCKSL1, MCRIP2, MEGF6, METTL1, MFAP4, MFGE8, MMD, MMP28, MMS19, MRI1, MRPL45, MRPS21, MRPS33, MRRF, MSL3, MTMR10, MTRF1, MTX3, MX2, MYB, MYC, MYH3, MYL5, MZF1, NAA16, NACA2, NAP1L1, NAT9, NBL1, NBPF14, NBPF3, NCK2, NDE1, NDFIP1, NDUFB1, NECAP2, NELL2, NET1, NFIX, NFKB1, NFKBIZ, NIFK, NINJ1, NIPAL3, NISCH, NMT2, NOL11, NOL9, NOSIP, NPAT, NPM3, NR2C1, NR3C1, NR3C2, NSA2, NSUN5, NUAK2, NUCB2, NUDT16L1, NUMA1, NUP160, OBSCN, OCIAD2, OCM2, OCRL, ORC3, OVGP1, OXA1L, P2RY11, PABPC1, PABPC1L, PABPC3, PAFAH1B3, PAG1, PAICS, PAN2, PAQR8, PASK, PATJ, PBX2, PBX3, PBX4, PCED1B, PCMTD2, PCSK5, PCYOX1L, PDE3B, PDE7A, PDE9A, PDK1, PDXK, PECAM1, PELP1, PER2, PHGDH, PIK3CD, PIK3IP1, PIM1, PIM2, PKIA, PLA2G4B, PLAG1, PLCG1, PLCL1, PLCXD1, PLD6, PLEKHB1, PLEKHG4, PLPP1, PLPP6, PNISR, PNPLA7, POLD2, POLR1C, POLR3E, POP5, PPA1, PPARD, PPP1R14A, PPP1R2, PPP1R21, PPP1R3E, PPP1R3F, PQBP1, PRAG1, PRKCA, PRPSAP2, PSIP1, PSMB5, PSMG4, PTDSS1, PTK2, PTOV1, PUS1, RAB3GAP1, RAB3IP, RAB43, RAPGEF6, RASA1, RASGRP2, RBM17, RBM26, RBM5, RBMX, RCAN3, REM2, RENBP, RERE, RETREG1, REV1, RGL1, RGL4, RGMB, RGS10, RHOH, RHPN1, RNF138, RNF144A, RNF145, RNF157, RNF216, ROBO3, RPL12, RPL13, RPL22, RPL28, RPL34, RPL37, RPL4, RPL9, RPLP0, RPRD1A, RPS15A, RPS23, RPS5, RSL1D1, SAE1, SAFB2, SARAF, SATB1, SCML1, SCNN1D, SDK2, SECISBP2, SELENON, SELL, SEPTIN6, SERINC5, SERPINE2, SFI1, SGK1, SGSM2, SH2D3A, SH3PXD2A, SH3YL1, SHISAL2A, SIN3A, SIRPG, SLC16A10, SLC16A5, SLC22A17, SLC22A23, SLC25A23, SLC25A37, SLC37A3, SLC40A1, SLC7A6, SLC8B1, SMIM11, SMPD1, SNN, SNRPN, SNURF, SOCS3, SORBS3, SOX8, SPG7, SPINT2, SPTBN1, SREBF1, SRSF10, SSBP2, ST13, STAMBPL1, STAP1, STAT5A, STAT5B, STMN3, STRADB, STRBP, STX16, SULT1B1, SUN1, SUSD3, SVIL, SYNJ2, SYPL1, TACC3, TAF4B, TARBP1, TATDN1, TBC1D4, TCEA2, TCEA3, TCEAL2, TCF7, TDRD1, TECPR1, TECR, TESPA1, TGFBR2, THOC3, TIAM1, TIMM9, TIPE1, TLE2, TLR5, TMEM106B, TMEM123, TMEM131L, TMEM204, TMEM39B, TMEM41B, TMEM45B, TMEM63A, TMEM70, TMIGD2, TNFRSF10A, TNFRSF10D, TNFRSF25, TNFSF8, TNK2, TOP1MT, TPM2, TRAF3IP2, TRAF3IP3, TRAP1, TRAT1, TRIB2, TRIM28, TRMT1, TSHZ2, TSPAN18, TSPYL2, TTC14, TTC27, TTC3, TTC32, TUT4, TXK, U2AF1L4, UBALD2, UBASH3A, UBASH3B, UBQLN2, UGP2, UQCC1, USP10, USP15, USP6NL, UXT, VIPR1, VSIG1, WDR59, WDR6, WDR75, WNT7A, XPO6, ZBED5, ZBTB16, ZBTB25, ZC3H12B, ZCCHC14, ZCWPW1, ZFAND1, ZIK1, ZMYND8, ZNF101, ZNF154, ZNF256, ZNF274, ZNF275, ZNF302, ZNF395, ZNF419, ZNF439, ZNF512, ZNF518B, ZNF548, ZNF550, ZNF577, ZNF581, ZNF586, ZNF629, ZNF671, ZNF681, ZNF75A, ZNF770, ZNF792, ZNF844, ZRANB2, ZSCAN18, ZSWIM1, ZYG11B

Column: elife-30496-supp1.xls-All_GeneLists-Unnamed_6
Genes (863): ABCA2, ABHD15, ABHD17C, ABI3, ACOT7, ACOT9, ACSL4, ACSL5, ACTA2, ACTB, ACTN4, ACTR1A, ADAM15, ADAM19, ADAM8, ADAP1, ADGRG1, ADGRG5, ADIPOR2, ADRB2, ADRM1, AGAP1, AGO4, AGPAT4, AGTPBP1, AGTRAP, AHNAK, AIM2, AKAP13, AKIRIN2, ANKRD33, ANTXR2, ANXA1, ANXA2, ANXA4, ANXA5, APOBEC3C, APOBEC3D, APOBEC3F, APOBEC3G, APOBEC3H, APOBR, ARAP2, ARAP3, ARFGAP3, ARHGAP26, ARHGDIA, ARL5A, ARL6IP1, ARL6IP5, ARPC1B, ARPC2, ARPC4, ARPC5L, ARPP19, ARSA, ARSD, ASCL2, ATG4A, ATL3, ATOSB, ATP1B3, ATP2B4, ATP5F1B, ATP5ME, ATP5PB, ATP6V0B, ATP6V0D1, ATP6V1A, ATP6V1B2, ATP6V1D, ATXN1, AUTS2, B3GAT1, B4GALT5, BATF, BCAP29, BCAP31, BCL2L1, BFSP1, BHLHE40, BLVRA, BOLA2, BPGM, BPNT2, BRPF1, BSG, BUD31, C3AR1, CACNA2D2, CACNB3, CALHM2, CALM1, CALR, CAMK2N1, CAP1, CAPN1, CAPN2, CAPNS1, CAPZA1, CASP1, CASP4, CAST, CASZ1, CCDC102A, CCDC107, CCDC112, CCDC12, CCDC50, CCDC92, CCL4, CCL4L1, CCL4L2, CCL5, CCPG1, CD151, CD2, CD226, CD244, CD300A, CD320, CD3D, CD52, CD53, CD58, CD6, CD63, CD74, CD81, CD8A, CD99, CDCA4, CDCA7, CDK2AP1, CDK2AP2, CDKN2D, CEBPA, CEBPB, CENPB, CEP78, CERS2, CES1, CFL1, CHN2, CHST12, CHST7, CHSY1, CIDEB, CKLF, CLCF1, CLDND2, CLIC1, CLIC3, CMIP, CMKLR1, CMTM3, COMMD4, COMMD5, COMMD8, COMTD1, COPS8, CORO1C, CPD, CPNE8, CPVL, CRADD, CREB3L2, CRELD2, CRIP1, CST3, CST7, CTDSP1, CTNNA1, CTSC, CTSD, CTSH, CTSS, CTSW, CX3CR1, CXCR3, CYB561, CYB561D2, CYB5R3, CYB5R4, CYBA, CYC1, CYP4F22, CYRIB, CYTH4, DAB2, DAZAP2, DBI, DCAF7, DCTN1, DDOST, DEF8, DENND10, DENND3, DERL1, DESI2, DHRS7, DIAPH1, DIAPH2, DNAJB11, DNAJB6, DNAJC1, DNASE2, DOK2, DPH3, DPY19L1, DPYSL2, DRC2, DRC9, DSTN, DUSP23, DYNLL1, DYNLT2B, E2F2, EBP, EDARADD, EEIG2, EFHD2, EFR3A, EHD1, EIF4E2, EIF4G3, EIF5A2, ELF4, ELMO2, ELOA, ELOVL1, ELOVL6, ELP3, EMC3, EMP3, ENC1, ENPP4, ENPP5, EOMES, EPHX4, EPS15, ERBB2, ETFA, EYA3, EZR, F2R, FAM53B, FAS, FASLG, FBXO6, FBXW2, FBXW5, FCHO2, FCRL6, FCRLB, FERMT3, FEZ1, FGFBP2, FGL2, FGR, FHIP2A, FHOD1, FKBP11, FLNA, FNDC3B, FOSL2, FOXD2, FOXO4, FRMPD3, FUCA1, FYCO1, GAB2, GAB3, GALC, GALM, GALNT10, GAS7, GBP5, GCLC, GCLM, GDE1, GDPD5, GFI1, GFOD1, GK5, GLA, GLB1, GLIPR1, GLIPR2, GLO1, GLRX3, GLTP, GNAI2, GNG2, GNGT2, GNLY, GNS, GOLIM4, GOLPH3, GPN1, GPR137B, GPR65, GPR68, GSE1, GSK3B, GSTP1, GTF2E2, GTF3C6, GUK1, GYG1, GZMA, GZMB, GZMH, GZMM, H3-3A, HCST, HELZ2, HERPUD1, HERPUD2, HES6, HEXB, HFE, HIGD1A, HLA-B, HLA-DPA1, HLA-DPB1, HLA-DQA1, HLA-DRA, HLA-DRB3, HLA-DRB4, HLA-F, HMGB2, HMGN4, HNRNPLL, HOPX, HOXC4, HPS6, HSP90AA1, HSP90B1, HSPA1A, HSPA5, HYLS1, ID2, IDH2, IDS, IER3IP1, IFI16, IFI27L2, IFIT2, IFITM2, IFNG, IFNGR1, IFNLR1, IGF2R, IGFBP3, IKBKG, IL10RA, IL12RB1, IL15, IL18R1, IL18RAP, IL2RB, IL2RG, IL32, ILK, INPP1, INSIG1, IQGAP1, IQGAP2, ISOC1, ITGA4, ITGA5, ITGAL, ITGAM, ITGAV, ITGB1, ITGB2, ITPK1, ITPRIPL1, ITPRIPL2, JAKMIP2, JAZF1, JPT1, KAT2B, KATNAL1, KCTD6, KEAP1, KIAA1671, KIAA2013, KIF19, KIF1B, KIF21A, KIR2DL3, KIR2DL4, KLF11, KLF6, KLHDC4, KLRB1, KLRD1, KLRF1, KLRG1, KYNU, LAG3, LAIR2, LAMP1, LAMP2, LAMTOR2, LASP1, LATS2, LCP1, LGALS1, LGR6, LILRB2, LIPA, LITAF, LMO4, LPP, LRFN3, LSP1, LUZP1, LYAR, LYN, MAD2L2, MAF, MAN1A1, MANF, MAP1LC3B, MAP2K3, MAP3K20, MAP3K5, MAP3K8, MAPK1, MAPKAPK2, MARCHF2, MATK, MBNL2, MBP, MCOLN2, MCUR1, MEGF9, METRNL, MGAT2, MICB, MIDN, MLEC, MMP23B, MOCS1, MRPL10, MSC, MSN, MSRB1, MT1A, MT1E, MTPN, MTSS1, MVB12B, MXD1, MXD4, MXRA7, MYADM, MYBL1, MYD88, MYL12A, MYL6, MYO1F, MYO1G, MYO5A, NAA50, NACC2, NBEAL2, NCALD, NCR3, NDRG1, NDUFB10, NEDD8, NEU1, NFIL3, NFKBIE, NHERF1, NIBAN1, NINJ2, NIPA1, NKG7, NME8, NMUR1, NOD2, NPC1, NPTN, NUAK1, NUP98, NUSAP1, NXT2, OASL, OAZ1, ODC1, OGFRL1, OPTN, OSBPL3, OSBPL5, OSTF1, P4HB, PAFAH2, PAIP2, PALLD, PAM, PANK2, PAQR4, PARP4, PARP8, PCBD1, PCBP4, PCGF1, PCNA, PDE5A, PDGFD, PDIA6, PDLIM1, PDLIM5, PDXP, PDZD4, PEA15, PEDS1, PEPD, PERP, PFN1, PGAM1, PGAM4, PHF21A, PHLDB2, PHTF1, PICALM, PIEZO1, PIGT, PIK3AP1, PIK3CG, PIP4K2A, PLAAT3, PLAAT4, PLCB1, PLEK, PLEKHA2, PLEKHA5, PLEKHF1, PLEKHG3, PLEKHO2, PLIN2, PLOD1, PLOD3, PMAIP1, POFUT4, POMP, POTEF, PPP1CA, PPP1R16B, PPP1R18, PPP2R2B, PPP2R3C, PPP2R5A, PPP2R5C, PPP3CA, PPP4R1, PRDM1, PREX1, PRF1, PRKAR1A, PRKCB, PRKCD, PRNP, PROK2, PRR13, PRR5, PRSS23, PSAP, PSMA2, PSMA3, PSMA6, PSMB10, PSMB2, PSMB3, PSMB8, PSMB9, PSME1, PSME4, PTBP3, PTCH1, PTGDR, PTGDS, PTMS, PTP4A2, PTPN12, PTPN22, PTPN4, PTPN7, PTPRA, PTPRC, PTPRCAP, PTPRE, PTRH1, PTTG1, PYCARD, PYHIN1, QTMAN, RAB11FIP1, RAB11FIP5, RAB27A, RAB29, RAB35, RAB37, RAB8A, RAB8B, RAB9A, RABAC1, RABGAP1L, RAC1, RAC2, RALB, RALGDS, RAP1B, RAP1GAP2, RAP2A, RAPGEF1, RASSF1, RBM18, RCAN1, RCAN2, RDH10, RECQL, REEP5, RFTN1, RHBDF2, RHEBL1, RHOA, RHOB, RHOC, RHOF, RHOQ, RHOU, RMDN3, RNF115, RNF135, RNF149, RNF167, RNF181, RNF19A, RNF19B, RNPEPL1, ROPN1L, RORA, RPL39L, RPL41, RPN1, RPS6KA1, RRAGC, RRAS2, RRBP1, RTL6, RUNX3, S100A10, S100A11, S100A4, S100A6, S1PR5, SAMD3, SAMSN1, SAP30, SARNP, SASH3, SBK1, SCAMP4, SCD5, SCO2, SDF2, SDF2L1, SEC11C, SEC24D, SEC61A1, SEC61B, SELENOS, SELENOT, SEPTIN11, SERTAD3, SESN2, SETBP1, SF3B4, SFT2D2, SH2B3, SH2D1A, SH2D2A, SH3BGRL3, SH3GLB1, SIRT2, SKA2, SKAP2, SLAMF1, SLAMF6, SLAMF7, SLBP, SLC10A3, SLC15A4, SLC16A3, SLC1A5, SLC20A1, SLC25A4, SLC25A43, SLC27A3, SLC2A1, SLC2A8, SLC35B1, SLC38A10, SLC39A11, SLC4A4, SLC52A2, SLC61A1, SLC66A3, SLC75A1, SLCO4C1, SLX1A, SMAD5, SMAD7, SNTB2, SNX10, SNX24, SOX13, SP140, SPCS2, SPCS3, SPIN4, SPIRE1, SPON2, SPPL2A, SRGN, SRI, SRXN1, SSBP3, SSBP4, ST7, ST8SIA4, STARD3NL, STK39, STK40, STOM, STX11, STX7, STX8, SUB1, SUN2, SUPT4H1, SUSD1, SYNE1, SYNE2, SYNM, SYT11, SYTL2, SYTL3, TACC1, TAF1B, TAOK3, TAP1, TAP2, TARP, TARS1, TBC1D19, TBCB, TBK1, TBXAS1, TENT5A, TENT5C, TESC, TESK1, TGFBI, TGFBR3, TINF2, TLN1, TMCO1, TMED1, TMED2, TMED5, TMED9, TMEM109, TMEM127, TMEM181, TMEM50B, TMEM64, TMEM87A, TMEM9B, TMX1, TMX4, TNF, TNFRSF1A, TNFRSF1B, TNFSF12, TNFSF14, TOGARAM2, TOX, TP53INP1, TPM3, TPP1, TPST2, TRAM2, TRERF1, TRPV2, TSEN54, TSHZ3, TSLIG1, TSPAN17, TSPAN2, TSPAN5, TSPOAP1, TTC16, TTC38, TTYH2, TUBA1C, TUBB4B, TUT7, TXN, TXNDC17, TYROBP, UAP1, UBB, UBE2A, UBE2E3, UBE2F, UBE2J1, UBQLN4, USP46, VAV3, VCF1, VCL, VCPIP1, VGLL4, VPS26A, VPS26B, VRK2, VTI1B, WASHC5, WDFY1, WDR41, WEE1, WIPI1, WSB2, XPNPEP2, YIPF1, YPEL1, YWHAH, YWHAQ, YWHAZ, ZBTB43, ZBTB44, ZBTB49, ZDHHC14, ZDHHC24, ZEB2, ZFAND2A, ZFYVE21, ZMIZ1, ZMPSTE24, ZNF296, ZNF319, ZNF365, ZNF654, ZNF668, ZNF683, ZSWIM8

Column: elife-30496-supp1.xls-All_GeneLists-Unnamed_8
Genes (643): AARSD1, ABCE1, ABCG1, ABLIM1, ABTB3, ACACB, ACADM, ACP6, ACSM3, ACSS2, ACTN1, ACVR1, ACVR1B, ADCY3, ADK, ADSL, AEBP1, AFG3L2, AGMAT, AHCY, AIF1, AKAP7, AKTIP, ALDH5A1, ALDOC, ALG13, ALKBH7, ANTKMT, AP1M1, APBA2, APBB3, APEX1, APP, APPBP2, AQP12B, ARAP1, ARHGAP45, ARHGEF4, ARL2, ARMCX1, ARMCX2, ARRDC2, ASIC1, ATIC, ATM, ATP5MC1, ATP5MG, ATP6V0A1, ATP6V0E2, AXIN2, BACH2, BBS2, BCAS4, BCKDHB, BCL11B, BCL2, BCL9, BEND5, BEX1, BEX2, BEX3, BEX4, BNIP3, BOD1, BSCL2, BTF3L4, BZW2, C1QBP, C2CD2, CA6, CACHD1, CACNA1I, CAMK4, CARMIL1, CARS1, CASP6, CBR3, CCDC106, CCDC57, CCDC66, CCDC71, CCR7, CCS, CD248, CD27, CD28, CD55, CD7, CD79A, CDC50B, CDH23, CDKN1B, CDR2, CELA1, CENPV, CEP41, CEP68, CERS6, CHCHD10, CHCHD7, CHD7, CHKA, CHMP7, CIAPIN1, CITED4, CKAP4, CLEC11A, CLEC2D, CLN5, CLNS1A, CLYBL, CMTM7, CMTM8, CNIH1, CNN3, CNOT7, COL6A3, COQ8A, COX7A2L, CR2, CRB3, CRLF3, CRTC3, CSNK2A2, CSTF3, CTPS2, CXCL16, CYB5A, CYP2J2, DAP3, DARS1, DBNDD1, DCAKD, DCK, DCXR, DDT, DDX21, DDX42, DENND11, DENND5A, DENND6B, DGCR6, DGCR6L, DGKA, DHRS3, DHX32, DHX58, DIP2B, DISC1, DLL1, DNAJA3, DNMT1, DOCK9, DPEP2, DPH2, DPH5, DPP4, DSC1, DUSP16, EBPL, EDAR, EEF1A1, EEF1AKMT1, EEF1B2, EEF1E1, EEIG1, EFHB, EFHC2, EFHD1, EIF3E, EIF3H, EIF3M, EIF4EBP3, ENTR1, EPHA1, EPHX2, ERGIC3, ERI3, ESD, ETFB, ETFRF1, EXOSC5, FAM117B, FAM162A, FAM171A1, FAM32A, FAM89A, FARS2, FASTKD4, FBL, FBLN2, FBLN5, FBP1, FBXL16, FBXO15, FCGBP, FCMR, FGD3, FHIT, FLNB, FLT3LG, FOS, FOXO1, FOXP1, FXYD5, FYB1, FYTTD1, G3BP2, GADD45A, GAL3ST4, GALR2, GARRE1, GATB, GCA, GEMIN4, GIMAP1, GIMAP2, GIMAP5, GIMAP8, GJC2, GNG7, GNPDA1, GPATCH4, GPC2, GPR18, GPR183, GPX1, GPX4, GRAMD1A, GRAP, GSPT2, GTPBP3, GYPC, H4C15, HAPLN3, HDHD5, HEBP1, HIF1A, HIPK2, HIVEP2, HK2, HLA-DOA, HNRNPDL, HOOK1, HPCAL1, HPCAL4, HSD17B8, HSF2, HSPB1, HSPD1, HSPH1, IFNGR2, IFT38, IGLL1, IL16, IL23A, IL6R, IL7R, IMPDH2, INPP5A, IPCEF1, IRS2, ITGA6, ITPKB, JAML, JUNB, KAT2A, KAT8, KBTBD11, KCNIP3, KCNQ1, KDSR, KLF2, KLHL2, KLHL22, KLHL29, KLHL3, KLHL36, KLHL6, KRT73, LAPTM4B, LARS1, LAS1L, LDHB, LDLRAP1, LEF1, LEPROTL1, LETMD1, LGMN, LGTN, LINS1, LPAR2, LRCH4, LRPPRC, LRRC8D, LRRN3, LSM2, LSM5, LTA, LTA4H, LTB, LTBP3, LY96, LYPD3, LYRM4, MACROH2A2, MAD2L1, MAGEH1, MAL, MAN1C1, MAP4K2, MARCHF3, MCRIP2, MCUB, MEGF6, METTL1, METTL5, MFAP4, MFGE8, MMD, MMP28, MPHOSPH8, MRPL3, MRPL45, MRPS26, MRPS31, MRPS33, MRPS35, MSRA, MT3, MTX2, MUC1, MYB, MYC, MYH3, MYL5, MZF1, NAA16, NACA2, NAP1L1, NAT10, NAT9, NBEA, NBL1, NCK2, NDE1, NDFIP1, NDUFAF2, NDUFB5, NDUFS4, NECAP2, NELL2, NET1, NFIX, NFKB1, NFKBIZ, NHP2, NKX3-1, NOL11, NOSIP, NPM3, NR3C2, NRCAM, NRIP1, NSMCE1, NSMCE3, NT5DC3, NT5E, NUCB2, OCIAD2, OGT, OVGP1, OXNAD1, P2RY10, P2RY11, PABPC1, PABPC3, PADI4, PAG1, PAICS, PAQR8, PARP3, PASK, PATJ, PCED1B, PCSK5, PCYOX1L, PDCD2, PDE3B, PDE9A, PER2, PFAS, PGRMC2, PHB2, PHGDH, PHLDB3, PIGP, PIK3IP1, PIM2, PKIA, PLAG1, PLCG1, PLEKHB1, PLEKHG4, PLPP1, PNPLA7, PODXL2, POLD2, POLR1C, POLR1E, POP5, PPA1, PPA2, PPT1, PQBP1, PRAG1, PRDX6, PRKCA, PRKRA, PRMT6, PRORP, PSMA1, PSMG4, PTDSS1, PTK2, PTP4A1, PUS1, RAB3GAP1, RAB3IP, RAB43, RALA, RANBP6, RAPGEF6, RASA1, RBMX, RCAN3, RDH14, REG4, RENBP, RETREG1, REXO4, RGL4, RGMB, RGS10, RHOH, RING1, RNF138, RNF144A, RNF157, RNFT2, RPA3, RPIA, RPL10A, RPL13, RPL14, RPL21, RPL22, RPL23A, RPL28, RPL34, RPL37, RPL4, RPL7, RPL9, RPLP0, RPLP1, RPP21, RPP40, RPRD1A, RPS13, RPS23, RPS5, RRS1, RSL1D1, SAE1, SARAF, SATB1, SC5D, SCARB2, SCML1, SDHAF3, SELENON, SELL, SEPHS1, SERINC5, SERPINE2, SETD1B, SFMBT1, SFXN4, SGK1, SH3BGRL2, SH3RF3, SH3YL1, SHISA2, SIK1, SINHCAF, SIRPG, SIVA1, SLC15A3, SLC16A10, SLC22A17, SLC27A5, SLC2A14, SLC40A1, SLC5A6, SLC7A3, SLC7A6, SLC7A8, SLC8B1, SMAP2, SMARCD3, SMPD1, SNN, SNRPN, SNTA1, SNURF, SOCS1, SOX4, SOX8, SP110, SPHK2, SPINK2, SPINT2, SPNS3, SPRY1, SREBF1, SSBP2, ST13, STMN3, STRADB, STRBP, STX16, SUCLG2, SULT1B1, SUSD3, SVIL, SYPL1, TACC3, TACO1, TAF1D, TAF4B, TAF6L, TAMALIN, TATDN1, TBC1D4, TCEA2, TCEA3, TCEAL2, TCEAL3, TCEAL8, TCF7, TCTN1, TDP1, TECPR1, TESPA1, TGFBR2, THAP11, THOC3, THYN1, TIMM9, TIPARP, TKT, TLK1, TM7SF2, TMEM106B, TMEM123, TMEM131L, TMEM14C, TMEM204, TMEM42, TMEM70, TMIGD2, TNFAIP8, TNFRSF25, TNFSF8, TOMM22, TOP1MT, TPST1, TRAF3IP2, TRAPPC6A, TRMT1, TSEN2, TSPAN18, TSPAN3, TSPAN33, TSPAN4, TTC3, TXK, TYSND1, U2AF1L4, UBA52, UBAC2, UBASH3A, UBASH3B, UBE2E2, UBXN1, UQCC1, UQCR10, UQCRH, URGCP, USP11, USP6NL, UXT, VEGFB, VIPR1, VSIG1, WDR6, WDR74, WDR75, WNT7A, WWP1, ZBED3, ZBED5, ZBTB25, ZCCHC9, ZCWPW1, ZFAND1, ZIK1, ZNF10, ZNF101, ZNF134, ZNF154, ZNF165, ZNF22, ZNF256, ZNF274, ZNF302, ZNF329, ZNF419, ZNF439, ZNF518B, ZNF581, ZNF586, ZNF609, ZNF671, ZNF681, ZNF69, ZNF75A, ZNF776, ZNF813, ZSCAN18, ZSWIM1, ZZZ3

Column: elife-30496-supp1.xls-All_GeneLists-Unnamed_10
Genes (894): ABCA2, ABHD15, ABHD17C, ABI3, ABR, ACADVL, ACSL4, ACSL5, ACTA2, ACTB, ACTN4, ACTR1A, ACTR2, ADAM15, ADAM8, ADAP1, ADCY7, ADCY9, ADGRG1, ADGRG5, ADHFE1, ADIPOR2, ADRB2, ADRM1, AGAP1, AGK, AGO4, AGPAT4, AGTPBP1, AGTRAP, AHCYL1, AHNAK, AKIRIN2, AKNA, AKT1, ALOX5AP, AMZ2, ANAPC1, ANKRD13D, ANKRD54, ANXA1, ANXA2, ANXA4, ANXA5, AP2B1, APAF1, APLP2, APOBEC3C, APOBEC3F, APOBEC3G, APOBEC3H, APOBR, ARAP2, ARF3, ARHGAP25, ARID3A, ARL5A, ARPC2, ARPC5L, ARSA, ASB6, ASCL2, ATG2A, ATL3, ATOSB, ATP2A2, ATP2B4, ATP6V0D1, ATP6V1D, ATXN1, ATXN1L, AUTS2, AXIN1, B3GAT1, B4GALT5, BATF, BCAP29, BCL2L1, BCL3, BCL6, BCOR, BFSP1, BHLHE40, BLOC1S1, BMAL1, BOLA2, BRD2, BRMS1L, BRPF1, BSG, BTG3, BTN3A2, BUD31, C3AR1, CABLES2, CACNA2D2, CACNB3, CALCOCO1, CALHM2, CALM1, CALR, CAMK2N1, CAP1, CAPN2, CAPNS1, CASP1, CASP3, CASP8, CAST, CASZ1, CBLL1, CBX4, CBX6, CCDC107, CCDC12, CCL4, CCL4L2, CCL5, CCPG1, CD151, CD2, CD226, CD244, CD247, CD300A, CD3D, CD3G, CD52, CD58, CD63, CD74, CD81, CD8A, CD99, CDCA4, CDK2AP1, CDK2AP2, CDKN2D, CEBPA, CEBPB, CEBPG, CEP78, CERS2, CES1, CFL1, CFLAR, CHD9, CHN2, CHST10, CHST12, CHST7, CHSY1, CIDEB, CKLF, CLCF1, CLDND2, CLIC1, CLIC3, CLIP1, CLPTM1, CLPTM1L, CLSTN1, CMIP, CMKLR1, CMTM3, COL6A2, COLGALT2, COMMD4, CPD, CREB3L2, CREBBP, CRIP1, CRKL, CST7, CTBP1, CTCFL, CTNNA1, CTSC, CTSD, CTSH, CTSW, CWC25, CX3CR1, CYB561, CYB561D2, CYBA, CYRIA, DBI, DCAF7, DCTN1, DDX39A, DEF8, DENND3, DENND4C, DERL1, DGKQ, DHRS7, DIAPH1, DIAPH2, DLG3, DMWD, DNAJA1, DNAJB11, DNAJB6, DNAJC1, DNAJC3, DNASE2, DOK2, DPH3, DPP3, DPP9, DPY19L1, DPYSL2, DSTN, DUSP10, DUSP5, DUSP8, DYNLL1, EBP, ECPAS, EEIG2, EFHD2, EFR3A, EHBP1L1, EHD1, EIF4EBP2, EIF4G3, EIF5A2, ELF4, ELMO2, ELOF1, EMB, EMC3, EMP3, ENC1, ENDOD1, ENPP4, ENPP5, EOMES, EPHX4, ERBB2, ERN1, EXTL3, EYA3, F2R, FAM53B, FAS, FASLG, FBXO5, FBXO6, FBXW2, FBXW5, FBXW7, FCGR3B, FCRL3, FCRL6, FCRLB, FERMT3, FEZ1, FGFBP2, FGL2, FGR, FHIP2A, FHOD1, FICD, FKBP11, FLNA, FNDC3B, FOXD2, FOXO3, FOXO4, FRMPD3, FUCA1, FYN, G6PD, GAB3, GAK, GALC, GALK1, GALM, GAPDH, GAS7, GATAD2A, GBP5, GCLC, GDPD5, GFI1, GFOD1, GK5, GLB1, GLB1L2, GLIPR1, GLIPR2, GLTP, GMNN, GNAI2, GNB1, GNGT2, GNLY, GNPTAB, GNS, GOLGA7, GPAA1, GPR108, GPR137B, GPR65, GPR68, GSAP, GSE1, GSTP1, GTF3C1, GYG1, GZMA, GZMB, GZMH, GZMM, H2AC19, H3-3A, HCFC2, HCST, HEG1, HES6, HEXB, HFE, HLA-B, HLA-DPA1, HLA-DPB1, HLA-DQA1, HLA-DRA, HLA-DRB3, HLA-DRB4, HLA-E, HLA-F, HMGB2, HMGN4, HNRNPLL, HOPX, HOXC4, HSBP1, HSP90B1, HSPA1A, HSPA1B, HSPA5, HSPA6, HYLS1, HYOU1, ID2, IDH2, IDS, IER2, IER5, IFI16, IFI27L2, IFIT2, IFITM2, IFNG, IFNGR1, IFNLR1, IGF2R, IKZF3, IL12A, IL12RB1, IL1R2, IL2RB, IL32, INPP1, INPP5D, IQGAP1, IQGAP2, IQSEC1, IRF4, ITGA5, ITGAL, ITGAM, ITGB1, ITGB2, ITGB7, ITPRIPL1, ITPRIPL2, JAKMIP2, JAZF1, JPT1, KAT2B, KATNA1, KBTBD2, KBTBD8, KCTD20, KCTD6, KCTD9, KEAP1, KIAA1671, KIAA2013, KIF13B, KIF19, KIF1B, KIF21A, KIF21B, KIF22, KIR2DL3, KIR2DL4, KIR2DS5, KIR3DL1, KIR3DL2, KIR3DL3, KLF10, KLF13, KLF6, KLHL21, KLRB1, KLRD1, KLRF1, KLRG1, LAG3, LAIR2, LAMP1, LAP3, LASP1, LCP1, LDHA, LDLR, LGALS1, LGR6, LILRB1, LLGL1, LLGL2, LMO4, LPAR6, LPP, LRFN3, LRP8, LRRC57, LRRFIP2, LSM1, LSS, LTB4R, LTBP4, LUZP1, LY6E, LYAR, LYN, MACF1, MAD2L2, MAF, MAFF, MAN1A1, MANF, MAP1LC3B, MAP2K3, MAP3K5, MAP3K8, MAP4K1, MAP4K5, MAPK1, MAPK7, MAPKAPK2, MAST3, MATK, MBP, MCOLN2, METRNL, MGAT1, MGAT2, MIDN, MKNK1, MKNK2, MLEC, MMP23B, MOCS1, MPST, MRPL10, MSC, MSMO1, MSN, MT1E, MTF1, MTPN, MTSS1, MXD1, MXD4, MXRA7, MYBL1, MYD88, MYH9, MYL6, MYO18A, MYO1F, MYO1G, MYO3B, MYO5A, MYO6, MYO9B, NAA38, NAA50, NABP2, NACC2, NAPB, NARF, NBEAL2, NCALD, NDRG1, NDUFA9, NDUFB7, NELFB, NEU1, NFKBIB, NFKBIE, NHERF1, NIBAN1, NIPA1, NKG7, NME8, NMUR1, NOD2, NOMO1, NOMO2, NPC1, NPRL2, NPTN, NRROS, NTAN1, NUAK1, NUP98, NUSAP1, OASL, OAZ1, OGFRL1, OPTN, ORAI1, OSBPL3, OSBPL5, OSBPL7, P4HB, PAFAH2, PALLD, PAM, PAQR4, PARP8, PATL1, PATL2, PCBP4, PCGF1, PCNX3, PDCD10, PDGFD, PDGFRB, PDLIM5, PDXP, PDZD4, PEA15, PEDS1-UBE2V1, PELO, PERP, PFN1, PGAM4, PHF13, PHF21A, PHLDB2, PICALM, PIEZO1, PIGT, PIK3AP1, PIK3CG, PIP4K2A, PIP4K2C, PLAAT3, PLAAT4, PLCB1, PLCB2, PLCG2, PLEK, PLEKHA1, PLEKHA2, PLEKHA5, PLEKHF1, PLEKHG3, PLEKHO2, PLIN2, PLOD1, PLOD3, PODN, POFUT4, POP7, POTEF, PPARA, PPP1CA, PPP1R16B, PPP1R18, PPP2R1B, PPP2R2B, PPP2R5A, PPP2R5B, PPP2R5C, PPP3CC, PPP4R1, PRC1, PRDM1, PREX1, PRF1, PRKCB, PRKCD, PRKCH, PROK2, PRR14, PRR5, PRSS23, PSMA6, PSMB2, PSMB3, PSMC2, PSMD2, PSME1, PSTPIP2, PTBP3, PTCH1, PTGDR, PTMS, PTP4A2, PTPN12, PTPN22, PTPN7, PTPRA, PTPRC, PTPRE, PTPRM, PTS, PTTG1, PXN, PYCARD, PYHIN1, RAB11FIP1, RAB11FIP5, RAB27A, RAB29, RAB35, RAB37, RAB5B, RAB5C, RAB8A, RAB9A, RABGAP1L, RAC1, RALGDS, RAP1GAP2, RAP2A, RAPGEF1, RAPGEF2, RASSF1, RBM18, RBM39, RCAN1, RCAN2, RCBTB2, RDH10, RECQL, REEP5, RFTN1, RGS19, RHBDF2, RHEBL1, RHOC, RHOQ, RHOU, RIOK3, RIPK3, RMDN3, RNF115, RNF166, RNF19A, RNF19B, RO60, RORA, RPL39L, RPN1, RPS24, RPS6KA1, RPS6KA4, RRAGC, RRBP1, RTL6, RUNX3, RXRA, S100A11, S100A4, S1PR5, SACK1D, SAMD3, SAMD9L, SAP30, SASH3, SBK1, SCD5, SCRIB, SDF2L1, SEC11C, SEC24C, SEC61A1, SELENOS, SEMA4B, SERTAD1, SERTAD3, SETBP1, SF3B2, SGCE, SGPL1, SGSM1, SH2B3, SH2D1A, SH2D2A, SH3BGRL3, SH3GLB1, SH3KBP1, SHC1, SHISA5, SIRT2, SIRT7, SLAMF6, SLAMF7, SLBP, SLC10A3, SLC15A4, SLC1A4, SLC1A5, SLC1A7, SLC20A1, SLC25A25, SLC27A3, SLC2A1, SLC2A8, SLC30A1, SLC35B1, SLC35B2, SLC4A4, SLC61A1, SLC66A3, SLC75A1, SLCO3A1, SLCO4C1, SMAD3, SMAD7, SMC4, SNTB2, SOX13, SPCS2, SPIN4, SPIRE1, SPON2, SPOPL, SPPL2A, SQLE, SRGN, SRPK2, SRXN1, SSBP3, SSBP4, SSH1, ST6GALNAC6, ST7, ST8SIA4, STARD3NL, STARD7, STAT4, STK39, STK40, STOM, STT3A, STX11, SUGP2, SURF4, SUSD1, SUSD6, SYNE2, SYNM, SYT11, SYTL2, SYTL3, TACC1, TAF5, TAGLN2, TAP2, TAPBP, TARP, TBCB, TBCD, TBK1, TBKBP1, TBPL1, TENT4B, TENT5A, TENT5C, TESC, TGFBR3, TGFBRAP1, TLE5, TLN1, TM4SF19, TMBIM6, TMCC3, TMCO1, TMED1, TMED2, TMED5, TMED9, TMEM120A, TMEM127, TMEM181, TMEM184B, TMEM43, TMEM50A, TMEM62, TMEM87A, TMX4, TNF, TNFRSF1A, TNFRSF1B, TNFSF10, TNFSF12, TNFSF14, TOGARAM2, TOPBP1, TOR1A, TOR1B, TOX, TP53BP2, TP53I13, TP53INP1, TPP1, TPST2, TRAM2, TRANK1, TRIM26, TRPC4AP, TRPV2, TSEN54, TSHZ3, TSPAN2, TSPAN5, TSPOAP1, TTC13, TTC16, TTC38, TTYH2, TUBA1C, TUBA4A, TUBB4B, TXN, TXNRD1, UAP1, UBB, UBE2A, UBE2E3, UBE2F, UBL3, UGGT1, UHMK1, USP46, UTP11, VAMP3, VAV3, VCL, VGLL4, VPS16, VPS18, WDFY1, WDR1, WEE1, WIPI1, WSB2, XPNPEP2, YIPF1, YPEL1, YWHAH, YWHAQ, YWHAZ, ZBP1, ZBTB17, ZBTB43, ZBTB44, ZBTB49, ZC3H12A, ZCCHC8, ZDHHC14, ZDHHC18, ZDHHC7, ZEB2, ZFYVE21, ZFYVE28, ZNF142, ZNF276, ZNF296, ZNF365, ZNF683, ZNF77, ZNF821, ZSWIM8
